Source: Rummagene, which extracts columns of genes from supplementary tables. Genes are given as human symbols even where the study used another organism, and not in the table's order.

Genes (2000): TSPAN7, ESYT2, GABRG2, CCT5, COX4I1, GUCY1B1, PSMD12, NDUFB10, CAT, ABLIM2, PTPRN, DGKI, PMVK, PPP2R5C, ARL6IP1, DCLK1, LMNA, RHOA, CKMT1A, TMT1A, RABEP1, AARS1, CRK, PC, COX7A2, POR, RDH11, RPS18, MAPK10, PMP2, RPS16, ALAD, PYGB, HEBP1, CACNB1, COTL1, EIF3L, CAND1, LRRC47, TARS1, ACAD8, ANXA1, NEFL, CALR, CLTB, PMPCB, NAP1L4, S1PR1, PTPRA, SIRT5, TALDO1, SFXN1, PRKAR2A, RAB5C, HADHB, EPN2, THNSL1, DMXL2, NHERF2, SCARB2, RPL15, RAB3B, NQO1, PRPF19, STK32C, ANKRD13D, ADAM22, ETFA, ROCK2, TXN, SUCLG1, TFAM, AHSA1, FHL1, CCDC6, STX1A, SBF1, IMMT, CASK, CMAS, DDB1, OAT, PCSK1N, KIF5B, PPP2CA, GRIA3, CYB5R3, SNTA1, C1QBP, PSMB4, CCDC124, ELOC, TMEM106B, GSK3A, NECAP1, CD44, UROS, HP, PFN1, ACADM, CNTNAP1, CTSB, GNAI3, TAF15, BAG6, GLTP, HACD3, SLC3A2, MACROD2, YWHAZ, TOM1L2, NAXD, CNPY2, MTMR9, ARHGAP35, SLC25A11, SRSF1, HEBP2, PALM, GPD1L, GDAP1L1, SYT5, ACTR10, SLC25A25, CACNG8, RTCA, JAM2, MYH10, EXOG, ACOT7, ABHD16A, SCN2A, RTN1, HIBCH, ATP5MK, SH3GLB2, ATP1A4, XPNPEP1, PRMT1, COPA, PRKDC, CAPN1, NDUFA9, ESYT1, PTPRN2, UQCC2, WDR44, STS, SLC8A2, CLTC, CHMP4B, PSMA7, GLRX3, PRXL2B, HSPD1, MRPL49, KCTD12, PPP3CB, RAB35, ECI1, PTPRS, GFM1, MVP, PRPSAP1, EPN1, CPPED1, RARS1, TUBB6, AP2A1, UBA1, RAP2B, SSR4, RPN2, AAK1, GNAO1, HSP90AA1, PAFAH1B3, ACP1, MCUR1, FAHD2B, CORO2B, GABRB3, SHTN1, SCAMP5, ARPC4, ABLIM1, RPLP2, RPS24, MAP6D1, GABRA1, DPYS, NDUFS3, RAB12, OGA, EPHA4, ATP6V0A1, SNX12, MVD, BRSK2, PGM2, SAR1A, MED25, PPP6C, SLC32A1, ARRB1, SLC30A9, ACADVL, CSDE1, GCLM, MBLAC2, VCL, PGM2L1, HNRNPH3, NACA, RDX, PDXP, TUBB8, AP2M1, WDR47, SKIC8, NFS1, GFUS, RAP1GAP, EEA1, TUBB, COPB2, NAPA, HK1, ARPC2, IST1, EFR3B, DYNC1LI2, MTX2, CORO1B, RPL14, DNAJB4, PSMA3, SLC7A14, ACYP2, PDE1B, GATD1, SCYL2, FN3KRP, PRPSAP2, STAT1, DIRAS1, FLOT1, RTN4, CCT8, YKT6, FAHD1, ACY1, ATP6V1F, DLG2, ASS1, RALA, FARSB, STUB1, PPM1E, SLC4A4, SLC6A17, RHOG, CRIP2, PIP4K2A, EEF1B2, HYI, PDE12, CAMK2A, UBE2V1, RAB5B, GABARAPL2, RMDN3, TSFM, SPR, PLXNA4, GAS7, CNRIP1, HTT, NNT, RPS11, PSMA5, DLG4, NIPSNAP3A, LHPP, RPS7, NDRG3, EPB41L2, FN3K, UBE2N, TXNRD2, DYNC1LI1, EIF2B1, MPI, DCLK2, CDC37, CDS2, DNAJC11, RTTN, HSP90AB1, PICK1, TAGLN2, CRYZL1, LRPPRC, HSPA8, MBOAT7, RAB1A, ARFGAP2, COX5B, PARP1, STAT3, ANK2, HADHA, PRKAR1B, TUBA8, RAP1B, ERMP1, AGPAT5, SMARCC2, PRDX4, SERINC1, PHACTR1, FNTA, GPX4, SPTBN4, GATM, DEGS1, B2M, ASAH1, CADM4, AP2B1, PAK2, ASPH, UQCRC1, RPS28, COXFA4, HPRT1, PHF24, NPM1, SPTB, GPD2, NMRAL1, EIF4H, ACBD3, PPME1, SOD3, PABPC1, PFDN2, CPSF6, TMOD2, UBE2K, GDA, TPP1, LONP1, BPGM, PHB2, UBE2M, PGAM5, PANK2, CAPZA2, HSPA4, SLC25A5, SV2A, DNAJA2, GNB5, EPB41L1, CLTA, PRKCE, ATP6V0C, RRAS, IDH3G, COMT, VAC14, ARPC1A, RPS26, RAB1B, HARS1, ENAH, ATP6V1G1, SYN1, RHOC, STK39, CKAP5, ZNF276, PSMD1, HINT3, MLF2, ME3, PSPC1, DLG3, PDIA4, SCAMP3, CRBN, ARMCX3, DOCK4, CA1, DNPH1, H4C1, MYL6, LAMP5, RPLP1, TTR, ATP6V1B2, KGD4, TIPRL, WFS1, NIPSNAP3B, SUCLG2, FARSA, COPS4, DPYSL2, PCDH1, SNAP29, RNH1, PPM1H, PSD3, CAPRIN1, FLNA, GPR158, PGM1, EVL, ATP8A1, ITPKA, STIP1, CRAT, BIN1, EIF3E, HSD17B4, NANS, AGFG1, GPM6A, AKAP12, VAMP2, TXNDC17, STMN1, DYNLL1, ANXA11, MFN2, FTL, CP, RPS23, ABAT, ITGAV, KTN1, DYRK4, SLC25A12, NTM, EIF2S3, CPNE6, ALDOA, COPS8, NONO, EIF3F, NCAM1, MTHFD1, EFHD2, OLA1, PSMC5, FYN, PPAT, HNRNPU, PAFAH1B1, STRAP, SCN2B, VPS13A, SLC9A1, GSPT1, MDH2, ETFB, PDE1A, PADI2, GNAI2, CDH2, CCT4, FGA, PSMA6, RCN2, DCTN2, THY1, VPS51, FERMT2, IDH3A, OPCML, EPHA5, PEF1, CBX1, AP3D1, SCAMP4, ALDH1L1, NSF, DHX9, LAP3, EXOC4, TUFM, XPO1, CUL3, RIMBP2, PKM, PFDN4, CASKIN1, ERLIN2, GSS, MECP2, CMPK1, STXBP5L, PDE2A, GGCT, AHCYL2, PLEKHB1, SPART, APOE, TPM3, BSG, PSMB1, PCDH7, PSMD4, ATAD3A, PAK3, RAB11B, SEC31A, PLXDC2, CAMK2G, IDH2, MARK2, RBM14, RPS5, PIP5K1C, CBR1, MGST3, GRIA1, USP14, RASGRF2, NDUFA6, PGRMC1, ANK1, PDIA3, PRKAR1A, CPNE5, RPL23, MAPRE3, SYNJ1, TPRG1L, NCKIPSD, HBA1, SOD1, CAMLG, RHEB, CHCHD3, AK1, TST, RPS2, COPS5, DST, SRI, GNAZ, CFL1, RAD23B, PIP4K2C, PACSIN2, ARSA, PLP1, MTCH2, CRMP1, EPB41L3, TUBB4A, GIT1, CUL5, SARS2, SLC1A2, ACAT2, MYO18A, PREP, NCDN, RPL12, CLU, WDR7, ACLY, CTNND2, METTL26, PSMB3, ACSBG1, SH3GL3, MAP2K2, SLC8A1, EWSR1, SDHA, MYDGF, PON2, NECAB1, ROGDI, OPTN, BAX, NIF3L1, ATP2A2, GNAS, DMD, NSFL1C, PNPO, GOT1, STX7, GPS1, BCAP31, ADPRS, DUT, SLC1A3, UBR1, PRAF2, PRRT1, ABHD10, MPP1, HSPA5, NCAM2, HBB, NEGR1, NECAB2, RDH13, EIF2AK2, PYGM, APEH, INPP4A, KRT5, SMAP1, H1-10, RTCB, ATP6V1D, PEBP1, FH, TRIM2, ADH5, TXNRD1, ATP5MG, MACROH2A1, TJP2, HSPA9, PLCD1, SLC25A10, PRPS2, UNC13A, RIDA, NDRG2, CAP1, ABI1, NMT1, TIMM13, HNRNPUL1, ATP2B2, NEDD8, TRNT1, PTPA, MICU3, PCYOX1L, SYN2, ABCB6, G6PD, NDUFA13, THOP1, RPL3, HIBADH, GSK3B, GPD1, RAP1GDS1, NDUFV1, AMPD2, LAMTOR1, TM9SF2, GPR37L1, CST3, UBE2L3, DBI, RPL10A, CORO1C, NDUFAF3, MAP2K4, DDIT4L, NT5E, PREPL, SPOCD1, SH3BGRL, ARPC5L, TRA2B, DOC2A, DNAJC5, BCAS1, FABP5, RPS17, CARS1, KRT4, EEF2, SRSF3, DNM1L, PFKFB2, PLXNA1, CEP170B, FGB, HSPA2, CCDC88A, GANAB, GRHPR, ENO3, GLS, PLCL1, GAP43, GNL1, SLC25A23, NAP1L1, PPP1R9A, VAMP1, ISYNA1, CPQ, STXBP1, SYNGR3, GABRA3, GAD1, NCKAP1, CDK5, EIF3I, ALDH2, ANKS1B, MAG, DNAJB2, ALB, CARNS1, PRDX5, PGP, NUCB1, RUVBL1, SCRN1, DBNL, ACAD9, SDR39U1, FABP3, RSPO1, PHYHIPL, RRAS2, KIF5C, PGD, PRKAR2B, TMX3, UXT, GRSF1, ACOT13, ARF4, TOMM70, LXN, RDH14, TGM2, EML2, ABCB1, SYT7, FUS, APRT, HNMT, APP, HYOU1, SYNE1, TAMM41, CCT2, DECR1, KRT9, NDUFA10, SYNM, ADAM10, WARS1, VAPA, MAPK8IP3, ARHGDIB, ARHGAP39, SYNCRIP, ACTG2, CTSD, ACTN4, RELCH, GRIN2B, PSMC4, SIRT2, ILF3, AIMP1, YBX1, CSNK2A2, DDX5, ME1, PPP2R1A, RPL19, CYC1, GOT2, PURB, PCCA, SRGAP2, GLUD1, GDAP1, UQCR10, AP1G1, ERP29, NUDT5, PAICS, TUBB3, S100B, RAPGEF2, ITGA7, ACYP1, AKR1C3, HNRNPD, TXNL1, STMN2, NPTXR, DARS2, TUBB1, ATIC, PRKAG1, SNAP25, HMGCL, RTN3, CTBP1, PTGR3, RPL30, ERC1, DNM3, UCHL1, HSD17B12, ELAVL4, TBCA, DNAJA1, PSMA4, PREB, CYFIP1, PCBD1, TAX1BP1, RAB3GAP2, RPL35, COPS7A, NUDT14, PLEKHA2, IMPA1, EIF4A2, ARHGDIA, PYGL, ACTR1A, SNPH, CNTNAP2, CDH20, FBL, ATP4A, FUBP1, PHGDH, PSMC2, GNB2, SNRPD3, NUMA1, MTOR, EPRS1, ALDH1A1, SF3B3, RGS7, PSMB2, CAPZB, PGLS, PCYT2, ARPC5, NDUFS4, PTGR1, BBOX1, PPIF, PSMA2, PPP3R1, VPS26B, RCN1, AGT, SEL1L, OXSR1, TKT, NAPB, CSNK2B, TPP2, KHSRP, DARS1, WDR1, TPT1, MFF, XPO7, WDR48, SNRPD2, DCTN4, DBN1, DPP7, NDRG1, HEXB, RPL11, UBA5, AP3M2, GCDH, OTUB1, GAA, ATG4B, TP53BP1, NDUFA7, DCTN3, DLAT, SH3BGRL3, DTD1, RPS4X, CRACDL, PTK2B, LLGL1, AGAP3, KRT6A, TMEM65, TRAP1, DNAJC6, RAB11FIP5, HNRNPC, PRKACB, IARS2, KIF21A, MMUT, CLASP2, UFL1, ATP6V1E1, RPS3A, UBXN6, CDC42, GNG3, AFG3L2, CNP, NEFM, SH3GLB1, NIPSNAP2, AP1M1, SCFD1, TLN1, PDIA6, MAPRE2, HMGB1, PPM1F, SFPQ, CDK5RAP2, DPP6, CAPS, ZYX, CKB, FASN, MLC1, ACAN, RABGAP1, UQCRC2, OXCT1, BCAN, SERPINB6, IPO5, PLEC, NDUFS7, SPTBN1, MRAS, CD99L2, VDAC2, NAE1, CRYAB, ATP2B3, ACO2, CTNNA1, COPG1, RPL27A, RGN, CCT3, FAM162A, HAPLN2, NCLN, TPD52L2, CBR3, TBC1D24, ARMC1, CA2, WASF1, HNRNPA3, GSTM5, GRIN1, VPS35, RAB2B, PCBP1, RAB4A, AKR7A2, FLNC, PRODH, C3, SAMM50, KIF1A, SRSF5, MCCC1, CAPN2, NRXN1, TTYH1, ME2, CNR1, PDCD6IP, SLC6A1, IDH1, RHOT1, SKP1, SRP9, SHMT2, UQCRFS1, SUGT1, ARL3, LCP1, GSTM1, EMC1, DBT, ITPK1, MYLK, MSN, ANXA5, TIMM44, PLXNB2, PSMC1, ATP5F1C, NEBL, VPS52, SUCLA2, MAOA, AP2A2, LIN7C, CAMKK1, LINGO1, PRKCG, HP1BP3, SLC44A1, COPS6, ATP5PO, GNAI1, LTA4H, CLSTN1, DYNC1I1, PLCXD3, C1orf198, CAP2, TOM1, VAPB, NDRG4, SLC25A22, OGDHL, DPP10, CYB5B, RAB3C, CIRBP, TSN, PIN1, CALU, APPL1, ARL8A, PARK7, EIF5A, MYO1D, PBXIP1, MSRA, PEA15, VDAC1, CRYZ, SSBP1, ATP2C1, SLC25A3, UBE4A, BSN, EPS15L1, CAPNS1, MTCH1, TUBAL3, SLC17A7, OXR1, CLDN11, TRIT1, KIAA0513, PFAS, ATP5MF, UBE2L5, ATRN, HSP90B1, CPNE3, MACROD1, FKBP2, HPCAL1, KCNA1, ENOPH1, HNRNPA0, RBP7, CTPS1, GMFB, PRXL2A, RAN, CMBL, MGLL, H1-4, NCALD, AK3, EEF1A2, MAPK1, ATP5F1A, NRXN3, ATP1A3, CISD1, GABBR2, RAB10, TCP1, PLCD3, B4GAT1, PRKRA, ATP6V0D1, SEMA7A, KRT14, CARHSP1, SH3GL1, NRBP2, CNDP2, VPS13C, NCOA7, MTDH, BCR, TAGLN, AIFM1, PTPN23, APOOL, GMDS, EEF1G, BPNT1, DNAJC7, WBP2, RBMX, MAT2A, SFXN3, PPP1CB, SV2B, COPS3, PRKCA, EIF3A, PPP1R7, CADM3, USP9X, HACL2, CNTN2, PTPRZ1, HTATIP2, SDCBP, SYT1, GLRX, CETN2, DDX39B, CLIC1, RBP1, PSMD11, PICALM, PI4KA, RBSN, ADD3, VIM, GLOD4, GNAQ, RAB7A, CS, ACTN1, CHMP6, IGSF8, SNCB, HSPA12A, SERPINA3, PSMD6, ACO1, NDUFS2, ARHGAP44, GCSH, RAP2A, FLOT2, AP1B1, VARS1, PPP3CA, DPYSL4, HTRA2, ELP4, RPS19, EIF4E, CIMIP1, S100A16, KRAS, SLC25A46, TPM4, TPM1, SMS, FLNB, HDAC11, ARPC3, UPF1, FMNL2, INA, FGF1, PAFAH1B2, UQCRB, ADCY1, GBE1, RPL37A, SYNJ2BP, PEX5L, RPL21, EXOC7, EHD1, MAPK3, CALCOCO1, LGALSL, TNC, KRT77, TFG, RPS21, SLC17A6, TRAPPC2L, RNPEP, TSC2, CCDC22, PPT1, PNPLA8, DPYSL3, MYL9, RAB27B, MCCC2, LARS2, ANK3, PCDH9, SOD2, APOO, NCS1, CSRP1, ANP32A, KARS1, LDHB, MAP2, VTA1, HNRNPH1, ATP2B1, PGK1, HOOK3, LGALS1, BTN3A3, QKI, GPRC5B, ANKFY1, PCCB, MINK1, PRNP, HNRNPA1, PDK2, BDH1, NDUFA5, HMOX2, MAP6, RPS3, SGTA, RAB8B, AQP4, LMAN2, CUL1, ABR, LMBRD2, ARFGAP1, VCAN, PFN2, BAIAP2, SLC1A4, SNRPD1, RPL7A, MIF, CNTN1, RABGGTA, VPS26A, DUSP3, ERC2, UBE2O, MTCL3, GNB4, PTPRD, PPP1CC, PSMC6, IQGAP1, ACSS1, PPIAL4G, LIN7A, FTH1, HAPLN1, STUM, PHYHIP, DDOST, PPFIA2, SLC25A27, ATG3, CAMK1D, NUCLEOLIN, GMPS, CHORDC1, ACTN2, ARL8B, LRRC8A, STX1B, GNA13, HPX, PPA1, PSMD8, GALK1, TARDBP, VAT1L, PITHD1, HPCA, FARP1, MACF1, NDUFS5, CTTN, PFKP, MCAM, PRKCSH, PRMT5, MAT2B, CTNNB1, SUB1, HSD17B8, KLC1, SDHB, COX5A, VCP, PGK2, LANCL2, ATP6V1H, ACSL6, LMNB2, ISOC1, CZIB, ATP1A2, DCAF7, SH3BGRL2, HAGH, CNKSR2, PRKCB, COPS2, CACNA2D1, NARS1, GLIPR2, DPP3, TAX1BP3, AP3B2, WDR37, KBTBD11, EIF2S1, RHOB, STX12, CALB2, ITSN1, NIPSNAP1, SELENBP1, BCAM, C1QB, GDI2, VSNL1, GUCY1A2, SLC4A1, PDHX, DNPEP, CDH13, PTGDS, UBE2V2, ENO1, DIABLO, DSTN, GNA11, SLC12A2, DLG1, NDUFS6, AK2, TF, PALM2AKAP2, CYRIB, NECTIN1, TIGAR, UCHL3, PSAT1, ALDH3A2, RPS9, NQO2, NAMPT, CSK, ACTA1, NUMBL, NAPG, HNRNPR, NUDC, YWHAE, RASAL1, PACS1, EMD, TJP1, PRDX6, ADD1, DCTN5, TBCC, PSME1, PPIA, JAM3, BASP1, DCTN1, SHANK3, DYNLL2, DYNC1H1, HSDL1, GLO1, TBCB, SCCPDH, CYCS, CELF2, CACYBP, HERC4, RAB4B, PURA, G3BP2, CCT6A, PFKL, RUFY3, IMPDH2, GRIA2, PCMT1, ATP9A, ITPR1, RPL18A, CSTB, GYG1, CHCHD6, CORO1A, KRT2, SYNGAP1, PCYOX1, TIMM21, PSMD3, NF1, AP2S1, CNDP1, GSTM3, RAB39B, PPP1CA, UFSP2, ACADSB, RPL38, KRT10, PDHA1, SND1, PRUNE2, PCLO, FABP7, PSMB6, NDUFA8, NPEPPS, ACTR1B, RAB6A, NHERF1, PAK1, YWHAB, TECR, BLVRB, EML1, PFDN6, CCT7, ALDH9A1, ADAM23, PSMD2, FAH, IVD, ENPP6, ENDOD1, NDUFV2, ACTR3, AHCYL1, BRK1, CPE, NEFH, TUBA4A, CADPS, TUBB2B, PDK3, MPP2, BDH2, ELOB, YWHAH, SNX4, NDUFS1, GPR101, GSTO1, ELAVL2, PDCD6, TPD52L1, MPC2, SNCA, GSDME, ADAP1, BTF3, NIT1, PLCB1, PLS3, ARF6, RPL7, PHB1, ATP6V1C1, PLAA, USP7, CADM2, AKR1B1, NME1, NCK2, RPN1, CDV3, TPD52, SYN3, TAGLN3, SPTBN2, DLST, LRRC73, UFM1, ATP2B4, PRDX1, SVIP, NPTN, ARL2, WIPF3, SNAP91, RPL9, PAIP1, PLIN3, GPI, NCEH1, SRCIN1, FKBP3, CRYM, PEPD, CD47, ATP5PD, APOL2, EPDR1, C1QC, LASP1, PPP2R5A, CYRIA, LSAMP, RPL18, NRBP1, DCXR, GPHN, ALDH6A1, SRC, ANXA4, ADSS2, TBCD, GNG12, CAMK2D, PFDN1, TUBB4B, UFD1, TRAPPC3, PDE6D, ACTR3B, MLEC, ATP6V1A, GSN, POTEI, CD200, L2HGDH, GDPD1, RPS6, PA2G4, PRTFDC1, RAB31, LANCL1, HIP1R, AUH, ALDH7A1, ANXA6, FGG, SBDS, REEP5, SYP, RPL8, LRP1, UGP2, NEDD4L, UBQLN1, NDUFB7, PRDX2, HDHD2, HSPH1, GABBR1, MAP2K1, RAB14, SLC7A5, AP3S1, EIF2B3, RPL17, CPNE1, RAB3A, NAGK, HNRNPH2, ATP5F1B, GAMT, PSMD10, RPS8, SACM1L, SSB, NCAN, RAB23, PITPNA, DLGAP3, TNR, ACAA2, L1CAM, GRIPAP1, RAC1, DDX3X, KCNAB2, MLST8, IQSEC2, LETM1, PLLP, NME2, CDC42BPB, DNM2, DDX17, RPS10, ACOT9, UQCRQ, USO1, MAOB, AJM1, EHD3, CYFIP2, LGALS3BP, SYNPR, DMTN, FIBP, SEC14L2, ETFDH, NRCAM, SERPINE2, ICAM5, MATR3, PPFIA3, COL6A1, SCAI, NUDCD3, RPL13A, PITRM1, WDR17, PGAM1, HSDL2, ARHGAP26, DDAH2, AGK, CAPG, FKBP4, FIS1, PDXK, DDX1, PSMB9, CRYL1, STOM, COX7A2L, SRP14, PNP, PPP1R9B, C4A, BROX, VAMP3, WASL, TMEM163, GJA1, GABRB2, SORD, MYADM, RPLP0, PGRMC2, ARFGEF3, PPP2R2A, COL6A3, SNX2, HNRNPUL2, SGIP1, ATP1B1, NADK2, OPA1, PTPN11, FSD1, BID, HNRNPDL, CD9, NCAPD3, ACTBL2, GPC1, VBP1, DIRAS2, PSMB5, HNRNPL, MYH9, ATP6AP1, SLC41A3, SRSF7, HNRNPK, DHRS7, KDSR, PSMD14, SIAE, APBA2, CRKL, ISOC2, GAPDH, PTGES3, HEPACAM, VAT1, PPIB, EPHX1, PHPT1, IDI1, PIGK, OPALIN, YWHAQ, NDUFB4, PIP4K2B, PPM1A, SORT1, ATP1B2, PTGES2, CAB39, SCAMP1, NUTF2, GFAP, S100A13, RAB18, ANXA2, RPL6, MSI2, EIF3B, SRM, GRB2, KRT1, MARCKS, USP5, HADH, NUDT3, BRSK1, ALDH4A1, CHL1, ATP6V1G2, HSPB1, GNPDA1, ATCAY, CACNA2D3, FAHD2A, UBAP2L, FBXO2, TMOD1, ALDH5A1, PSMD7, NDUFA2, SEC22B, IDH3B, ATP5ME, HBG1, FSCN1, GPM6B, PPP2R5E, NRGN, SLC27A4, TNS3, MOG, SERPINA1, MDH1, HINT1, PSMC3, EIF3M, STXBP5, RPS12, KPNA3, AGL, TOMM40, ITGA6, DYNLT3, TPPP, XRCC6, PACSIN1, CAPZA1, CAMK2B, ATP5PB, ADK, LGALS3, NOVA2, GMPPB, C2CD2L, ESD, SLC25A4, SYT12, ATP1A1, RAP1GAP2, TMED2, LACTB, YWHAG, ABHD14B, OGDH, WDR13, LCMT1, GAD2, MADD, CKAP4, HRAS, TTC9C, ACTR2, MAP1B, ATP5F1D, ENO2, EMC7, HUWE1, NPTX1, SLC25A6, VPS29, ALCAM, ARHGEF7, TMED9, OCIAD1, PITPNB, A2M, MAPRE1, TUBB2A, GTF2I, SNCG, HNRNPM, GDI1, ILF2, PLPBP, EZR, HSD17B10, CHRM5, NDUFA12, HOMER1, RPSA, LARS1, PSMA1, SYPL1, SIRPA, UBE2A, SORBS1, RAB6B, RO60, YARS1, LGI1, STAM, HSPE1, TLN2, SH3GL2, HNRNPA2B1, SEPTIN2, GINS1, IPO7, LDHD, CANX, ATL1, HGS, NIT2, PRDX3, TUBA1A, ERMN, SULT4A1, FKBP8, P4HB, GSTP1, ECH1, UGGT1, PLXNB1, DDT, PCBP2, ACSL3, RPH3A, ARF5, AHCY, BLMH, QDPR, TPM2, CFL2, AMPH, RANGAP1, KPNB1, TWF2, DDAH1, BLVRA, ELAVL1, TUBA1C, ETF1, RPS13, GK, HPCAL4, COPB1, ARHGAP1, PRKACA, ADGRL1, RAB21, TOMM34, RUVBL2, IARS1, ABCE1, AIF1L, VDAC3, GET3, DDX6, CD81, GSR, TAB1, SYNGR1, RAPGEF4, TTC7B, DYNC1I2, DYNLRB1, NBEA, LNPK, TNPO1, RPL22, AGAP2, CNN3, GLUL, OMG, RYR2, RPL4, NDUFB9, TRIM36, CUL2, PRPS1, ABI2, CTNNA2, NDUFB5, RAB15, APMAP, SNX1, EIF4A1, SYNPO, COX6C, RACK1, PSMD13, TSLIG3A, TOMM22, DLD, ANXA7, CLIC4, AKR1A1, BCKDHA, FKBP1A, PFKM, SLC2A3, DPYSL5, MAP1A, CAMK1, MYO5A, RAB5A, ATXN10, WASF3, RALGAPB, RPL13, NAXE, GNB1, EEF1D, EXOC1, SRSF10, PARS2, ASRGL1, GCA, UBA3, PDHB, KIF2A, SLC12A5, GUK1, ADD2, ACAT1, RAB2A, PPP5C, SERPINB1, TPPP3, ANLN, ATG7, CLIP1, PRRT2, AK5, APOA1, TPI1, LSM12, MAP1LC3A, CEND1, SHPK, ST13, SNX27, STOML2, FKBP1B, ALDOC, HSPA4L, HBD, LDHA, ECHS1, LAMP1, FDPS, CLIP2, AHNAK, TOLLIP
Column: 13024_2023_650_MOESM2_ESM.xlsx-S5_ANOVA_TMEM106B_SNP_Proteins-Unnamed_0
Caption: Fresh-frozen hippocampus tissue samples (CA**1**)  Supplementary Material 2

Paper: PMC10510131
